Paper: PMC9136705
Gene lists read by software from the paper's tables and supplementary files (Rummagene). Names were converted to human gene symbols, whatever the organism studied; row order is not kept.

Column: NIHMS1790788-supplement-Supplementary_Tables.xls-Supplementary_Table_5-Unnamed_2
Caption: for UTI treatment (Figure 1a). Participants completed monthly questionnaires on diet, symptoms, and behavior (**Supp Data**)
Genes (5): IFFO2, RMI2, ZNF266, TRERF1, MMRN2
